Paper: PMC13589718
Gene lists read by software from the paper's tables and supplementary files (Rummagene). Names were converted to human gene symbols, whatever the organism studied; row order is not kept.

Column: 11_2026_2366_MOESM1_ESM.docx-0-Supplementary_Table_2_Gene_importance_in_best_model; 11_2026_2366_MOESM8_ESM.xlsx-Best_model_gene_importance-gene
Genes (17): ARL4C, BCL11B, BIN1, CD247, CD3D, CD3G, CD8A, ETS1, FLT3LG, IL2RB, ITK, LEF1, PASK, RASGRP1, STAT4, TGFBR3, TRIB2

Column: 11_2026_2366_MOESM3_ESM.docx-0-Supplementary_Table_3_Key_genes_and_immune_correlation; 11_2026_2366_MOESM8_ESM.xlsx-Hub_genes-gene; 11_2026_2366_MOESM8_ESM.xlsx-Key_immune_correlation-gene
Genes (12): ARL4C, BCL11B, BIN1, CD247, CD3D, CD3G, CD8A, ETS1, IL2RB, RASGRP1, STAT4, TRIB2

Column: 11_2026_2366_MOESM8_ESM.xlsx-Significant_mitochondrial_gen-gene
Genes (437): AARS2, ABCB6, ABCD1, ABI2, ACAA1, ADAM19, ADAM28, ADHFE1, ADNP, ADORA2A, AGK, AHCTF1, AIM2, AKAP1, AKR1B1, AKT1, ALDH9A1, AMPD3, ANAPC1, ANKRD17, ANLN, ANXA1, APP, ARF6, ARHGEF3, ARL4C, ASPH, ASPM, ATG9A, ATM, ATOX1, ATP6V1D, ATP6V1E1, AURKA, AURKB, BARD1, BCKDHB, BCL11B, BIN1, BIRC5, BLOC1S1, BLOC1S2, BUB1, BUB3, C1QB, CACNA1E, CARD11, CASP2, CCDC17, CCNA1, CCNA2, CCNB1, CCNB2, CCNE2, CCNI, CCR7, CD24, CD247, CD274, CD28, CD3D, CD3G, CD40LG, CD47, CD59, CD81, CD82, CD8A, CDC14A, CDC20, CDCA2, CDCA5, CDK5, CDK5RAP1, CDK5RAP2, CDKN2C, CDKN3, CDT1, CEACAM6, CEBPE, CENPA, CENPF, CENPN, CEP55, CHCHD1, CHD6, CHEK1, CHMP5, CHST14, CIB1, CISD2, CKS1B, CKS2, CLEC5A, CLIC1, CLN3, CNOT7, COL17A1, COMTD1, COX15, COX17, COX5B, COX6A1, COX7A2, COX7B, COX7C, COXFA4, CPNE3, CRLF3, CRTAP, CRY2, CSGALNACT1, CTBP1, CTDSP2, CTSD, CTSS, CTSZ, CX3CR1, CYB561, CYB5R1, CYBB, DAAM2, DAZAP2, DBI, DDAH2, DDHD2, DDIT3, DDX21, DEF6, DHCR24, DHFR, DHRS3, DNM2, DONSON, DPF2, DUSP2, DUSP3, DYNC1LI2, DYNLT1, ECHDC2, EFEMP2, EIF2S3, ELMO1, EOMES, EPHA4, EPHB4, ETS1, EWSR1, EXOC6, FABP5, FAM43A, FASLG, FBXO32, FBXO7, FBXW7, FHIT, FIG4, FLI1, FLT3LG, FOXO1, FOXP1, FRYL, FTO, FUS, FXN, FYN, FZD5, GALNT3, GCLM, GINS2, GLA, GLOD4, GLRX, GLRX2, GMNN, GNLY, GNPTAB, GRB10, GSR, GSTO1, GTF2I, GTPBP3, GZMA, GZMB, GZMK, HEATR1, HEG1, HGSNAT, HINT3, HIVEP3, HJURP, HK3, HLA-DMB, HLA-DPA1, HLA-DPB1, HLA-DQA1, HLA-DQB1, HLA-DRB1, HMGN3, HMMR, HS1BP3, HSBP1, HSDL1, HTRA2, IDH1, IDS, IFITM1, IKBKB, IKZF1, IL2RB, IL32, IL7R, IMP3, ITGA7, ITK, JAG1, JAK1, KCNE1, KCNMA1, KHDRBS1, KIF11, KIF1B, KIF20A, KIF21A, KIF2C, KIFC1, KLF2, KLF4, KLRC3, LAT, LATS2, LCK, LDHA, LEF1, LIX1L, LLGL2, LPIN1, LRBA, LSM10, LTF, MAD2L1BP, MALT1, MAN1A1, MAN2B2, MAOA, MDM4, MED29, MEF2D, MFN1, MFN2, MKI67, MOAP1, MPDU1, MPEG1, MPO, MRPL12, MRPL19, MRPL21, MRPL22, MRPL23, MRPL27, MRPL36, MRPL40, MRPL51, MRPS15, MRPS18C, MSRB3, MTHFD2, MTR, MYC, MYOM2, NAPG, NCAPG, NCAPH, NCOA1, NDC80, NDUFA1, NDUFA13, NDUFAF1, NDUFB3, NDUFS5, NDUFV2, NEU1, NFU1, NLRC4, NLRP1, NME1, NQO2, NSUN3, NTSR1, NUCB2, NUP160, NUP37, NUSAP1, OFD1, OGT, OLFM4, PARN, PASK, PCNA, PDLIM5, PDZD8, PEX5, PGS1, PID1, PIK3R1, PITPNC1, PLAC8, PLCB1, PLSCR3, PNPO, POGZ, POLE4, POM121, PPP1R12B, PPP2R2B, PPP2R5C, PPP3CC, PPRC1, PRC1, PRKAG1, PRKDC, PRPF6, PRSS23, PRTN3, PSAP, PSAT1, PSMA4, PSMB5, PSMC5, PTGER4, PTTG1, PUF60, PURA, RAB31, RAB32, RAB37, RAD21, RANGRF, RASGRP1, RBBP4, RBL2, RBX1, RDH13, RHAG, RNASEH2B, RNF125, RPA2, RPA3, RPA4, RPL3, RPL5, RPLP2, RPS27L, RRM2, RRS1, RSAD1, RUNX2, SARM1, SATB1, SBDS, SCD, SEC11A, SFXN3, SH2D1A, SIN3A, SLC22A4, SLC25A45, SLC41A3, SLPI, SMARCC1, SMARCD3, SON, SP110, SPTLC2, SSBP2, STAT4, STAT6, STIL, STK38, STMN1, STOM, STXBP2, SYNE2, SYNJ2BP, SYTL2, TACSTD2, TAF1, TARDBP, TAX1BP1, TBX21, TFRC, TGFBR3, TIAM1, TIMM8B, TK1, TMEM43, TOMM20, TOMM40L, TOP2A, TOR1A, TPR, TPX2, TRAF3IP3, TRIB2, TRIT1, TSEN2, TSEN54, TSHZ1, TSPO, TSPYL1, TTK, TUBG1, TUSC2, TXN, TYMS, UBE2C, UBE2T, UBL5, UHRF1, UQCRC1, UQCRH, UQCRQ, USP4, VAT1, VPS13C, WBP11, WDR54, WIPI1, XYLT1, YWHAH, ZAP70, ZDHHC12, ZDHHC19, ZDHHC3, ZFP36L2, ZWINT

Column: 11_2026_2366_MOESM8_ESM.xlsx-PPI_edges-from_gene
Genes (11): BCL11B, BIN1, CD247, CD3D, CD3G, CD8A, ETS1, IL2RB, RASGRP1, STAT4, TRIB2

Column: 11_2026_2366_MOESM8_ESM.xlsx-PPI_edges-to_gene
Genes (11): ARL4C, BCL11B, BIN1, CD247, CD3D, CD3G, CD8A, ETS1, RASGRP1, STAT4, TRIB2

Column: 11_2026_2366_MOESM8_ESM.xlsx-lncRNA_prediction-hub_gene
Genes (10): BCL11B, BIN1, CD247, CD3D, CD3G, CD8A, IL2RB, RASGRP1, STAT4, TRIB2
